Paper: PMC5972547
Gene lists read by software from the paper's tables and supplementary files (Rummagene). Names were converted to human gene symbols, whatever the organism studied; row order is not kept.

Column: NIHMS922310-supplement-Sup_Table_1.csv--Gene
Caption: had B cell reads of morethan 5 FPKM. This analysis resulted in 245 genes (**Supplementary Table 1**)
Genes (242): ABCC6, ACVR2B, ADAMTS1, ADAMTS2, ADCY1, ADCY6, ADGRA2, ADGRA3, ADORA2B, ANKRD29, APLP1, APOO, ASPNAT, ATP1A3, ATP1B1, ATP1B2, ATP9A, B4GALNT1, B4GALNT3, B4GALNT4, B4GALT2, B4GALT6, BACE1, BCAM, BNIP3, BOC, BRSK2, C11orf96, C14orf132, C17orf58, C19orf81, C1QL4, C1orf198, C1orf21, C8orf88, CACHD1, CACNA1H, CADM1, CADM4, CALD1, CD276, CDH2, CDON, CELSR2, CEP15, CFAP20DC, CHRNA5, CMTM4, CNTFR, CPT1C, CSPG5, CXADR, DAB2IP, DCBLD1, DCBLD2, DEPP1, DHCR24, DHRS3, DLL3, DMKN, DNM1, DSC3, DSG2, ELOVL6, EMP2, ENPP1, EPHA2, EPHB2, EPOP, F2R, F2RL1, FADS2, FAM241B, FGFR1, FGFR2, FIBCD1, FLT4, FNDC10, FNDC4, FRAS1, FUCA2, FXYD6, FZD7, GJC1, GOLM1, GPM6B, GPR153, GPR161, GPR176, GPR27, GPRC5B, GULP1, HACD1, HACD3, HCN2, HMGA2, HS3ST3A1, ICAM5, ICMT, IFTAP, IGSF3, INSYN1, ITGB5, ITSN1, JPH3, KCNN1, KCNQ2, KLRG2, KREMEN1, KRT18, LAPTM4B, LAYN, LDLRAD3, LGALSL, LPCAT2, LRP11, LRP3, LRP4, LRP5, LRP6, LYPD1, MANSC1, MAPT, MARVELD1, MBOAT2, MGST1, MGST2, MOXD1, MRC2, NCAPG2, NCKAP1, NDFIP2, NEO1, NHERF2, NLGN2, NOTCH3, NPDC1, NRSN2, NSG1, NTN1, PANX2, PAQR4, PAQR5, PGAP4, PGRMC1, PIERCE1, PODXL2, PPT2, PROCR, PROS1, PRRT1, PRSS12, PSPH, PTGFRN, PTK7, PTPRF, PTPRU, PVR, PXMP2, RAMP1, RAMP2, RAP1GAP, RDH10, REEP1, REEP2, REEP6, ROBO1, ROR2, RPRM, RTN2, SCARF2, SCD5, SDC1, SDC3, SDC4, SERINC2, SEZ6L2, SGMS2, SIRPA, SLC13A3, SLC16A1, SLC16A10, SLC16A2, SLC1A3, SLC22A17, SLC25A10, SLC25A48, SLC29A1, SLC29A4, SLC30A3, SLC31A1, SLC35F1, SLC35G2, SLC38A3, SLC47A1, SLC6A15, SLC6A8, SLC6A9, SLC7A1, SLC7A3, SORT1, SPARC, SPEG, SPRY2, SRD5A3, STEAP3, SUSD4, SUSD5, SYT3, TEDC2, TLCD1, TLCD5, TMEM108, TMEM158, TMEM177, TMEM237, TMEM255A, TMEM266, TMEM45A, TMEM59L, TMEM97, TMEM98, TNFRSF12A, TNFRSF1A, TNFRSF21, TOP2A, TPBG, TRPM4, TSLIG3B, TSPAN15, TSPAN18, TSPAN2, TSPAN6, TSPAN7, TSPAN9, TYRO3, ULBP2, ULBP3, VANGL1, VANGL2, WNT5B, ZNRF3

Column: NIHMS922310-supplement-Sup_Table_1.csv--Alias
Caption: had B cell reads of morethan 5 FPKM. This analysis resulted in 245 genes (**Supplementary Table 1**)
Genes (244): ABCC6, ACVR2B, ADAMTS1, ADAMTS2, ADCY1, ADCY6, ADGRA2, ADGRA3, ADORA2B, ANKRD29, APLP1, APOO, ASPNAT, ATP1A3, ATP1B1, ATP1B2, ATP9A, B4GALNT1, B4GALNT3, B4GALNT4, B4GALT2, B4GALT6, BACE1, BCAM, BNIP3, BOC, BRSK2, C11orf96, C14orf132, C17orf58, C19orf81, C1QL4, C1orf198, C1orf21, C8orf88, CACHD1, CACNA1H, CADM1, CADM4, CALD1, CD276, CDH2, CDON, CELSR2, CEP15, CFAP20DC, CHRNA5, CMTM4, CNTFR, CPT1C, CSPG5, CXADR, DAB2IP, DCBLD1, DCBLD2, DEPP1, DHCR24, DHRS3, DLL3, DMKN, DNM1, DSC3, DSG2, ELOVL6, EMP2, ENPP1, EPHA2, EPHB2, EPOP, F2R, F2RL1, FADS2, FAM241B, FGFR1, FGFR2, FIBCD1, FLT4, FNDC10, FNDC4, FRAS1, FUCA2, FXYD6, FZD7, GJC1, GOLM1, GPM6B, GPR153, GPR161, GPR176, GPR27, GPRC5B, GULP1, HACD1, HACD3, HCN2, HMGA2, HS3ST3A1, ICAM5, ICMT, IFTAP, IGSF3, INSYN1, ITGB5, ITSN1, JPH3, KCNN1, KCNQ2, KLHL23, KLRG2, KREMEN1, KRT18, LAPTM4B, LAYN, LDLRAD3, LGALSL, LPCAT2, LRP11, LRP3, LRP4, LRP5, LRP6, LYPD1, MANSC1, MAPT, MARVELD1, MBOAT2, MGST1, MGST2, MOXD1, MRC2, NBL1, NCAPG2, NCKAP1, NDFIP2, NEO1, NHERF2, NLGN2, NOTCH3, NPDC1, NRSN2, NSG1, NTN1, PANX2, PAQR4, PAQR5, PGAP4, PGRMC1, PIERCE1, PODXL2, PPT2, PROCR, PROS1, PRRT1, PRSS12, PSPH, PTGFRN, PTK7, PTPRF, PTPRU, PVR, PXMP2, RAMP1, RAMP2, RAP1GAP, RDH10, REEP1, REEP2, REEP6, ROBO1, ROR2, RPRM, RTN2, SCARF2, SCD5, SDC1, SDC3, SDC4, SERINC2, SEZ6L2, SGMS2, SIRPA, SLC13A3, SLC16A1, SLC16A10, SLC16A2, SLC1A3, SLC22A17, SLC25A10, SLC25A48, SLC29A1, SLC29A4, SLC30A3, SLC31A1, SLC35F1, SLC35G2, SLC38A3, SLC47A1, SLC6A15, SLC6A8, SLC6A9, SLC7A1, SLC7A3, SORT1, SPARC, SPEG, SPRY2, SRD5A3, STEAP3, SUSD4, SUSD5, SYT3, TEDC2, TLCD1, TLCD5, TMEM108, TMEM158, TMEM177, TMEM237, TMEM255A, TMEM266, TMEM45A, TMEM59L, TMEM97, TMEM98, TNFRSF12A, TNFRSF1A, TNFRSF21, TOP2A, TPBG, TRPM4, TSLIG3B, TSPAN15, TSPAN18, TSPAN2, TSPAN6, TSPAN7, TSPAN9, TYRO3, ULBP2, ULBP3, VANGL1, VANGL2, WNT5B, ZNRF3

Column: NIHMS922310-supplement-Sup_Table_2.xls-Sheet1-Unnamed_0
Caption: high to low, EphA2 was ranked as the No. 1 candidate (Fig. 1c and **Supplementary Table 2**)
Genes (39): ADAMTS1, ADCY6, ANKRD29, ATP1B1, B4GALNT1, CALD1, CELSR2, EMP2, EPHA2, FADS2, FIBCD1, ICAM5, ITGB5, ITSN1, KRT18, LRP6, MARVELD1, MGST1, MRC2, NCAPG2, NPDC1, PAQR4, PAQR5, PPT2, PRRT1, PSPH, RAP1GAP, SDC4, SGMS2, SLC16A1, SLC1A3, SLC35G2, SLC6A9, TLCD1, TLCD5, TNFRSF12A, TNFRSF1A, TOP2A, TPBG

Column: NIHMS922310-supplement-Sup_Table_3.csv--Gene
Caption: than 5 FPKM, AGS cell/B cell > 10, membrane protein, this resulted 278 genes, **Supplementary Table 3**
Genes (276): A4GALT, ABCC2, ABCC3, ABCC8, ADAM9, ADAMTS1, ADCY6, ADGRA3, ADGRG1, ADGRG6, ANKRD29, ANXA3, ARHGEF10, ASPH, ATOH8, ATP1B1, ATP8B4, ATP9A, AXL, B3GNT5, B4GALNT1, B4GALT2, BACE1, BDKRB1, BDKRB2, BIRC5, BMP2, CACNA2D3, CALD1, CAV1, CCN5, CD276, CD33, CDH24, CDKN3, CEACAM19, CELSR2, CHRNA9, CHST3, CIP2A, CLDN1, CLDN12, CLDN4, CMTM4, CNGB1, CPM, CRIM1, CSPG4, CXADR, CYP4F12, DAB2, DAB2IP, DHCR24, DHRS3, DIO2, DLG2, DMKN, DOLK, DSG2, ECE2, ELOVL6, EMP1, EMP2, EPDR1, EPGN, EPHA2, ERBB3, FADS2, FGFR1, FIBCD1, FZD2, FZD4, FZD6, GABRE, GJB5, GLP2R, GOLM1, GPR157, GPR176, GPRC5A, GPRC5C, GRAMD1B, GRAMD2A, GRHL1, GRPEL2, HACD1, HACD3, HCN3, HRH1, HSD3B7, ICAM5, ICMT, IFI27, IFITM3, IGFBP3, IGSF3, IL17RB, IL20RB, ITGA1, ITGA5, ITGAV, ITGB4, ITGB5, ITGB8, ITSN1, KCNH5, KCNK15, KIAA1549, KIF21A, KLRC2, KLRC3, KRT18, LAMB2, LAPTM4B, LDLR, LDLRAD3, LGR4, LIFR, LMTK1, LRIG3, LRP11, LRP3, LRP5, LRP6, LTBR, LY6K, MARVELD1, MARVELD2, MBTPS2, MEST, MEX3D, MGAT5B, MGLL, MGST1, MGST2, MITF, MPZL2, MRC2, MST1R, MTUS1, MUC1, MUC16, MYOF, NCAPG, NCAPG2, NCKAP1, NDFIP2, NECTIN2, NEDD4, NEGR1, NEO1, NETO2, NLGN2, NPDC1, NPR1, NRP1, NTN4, OLR1, OPHN1, OPLAH, OSBPL5, OSMR, OTULINL, PAM, PAQR4, PAQR5, PAQR6, PCDH1, PERP, PHLDB2, PLB1, PLPP2, PLXNA2, PLXNB1, PLXNB2, PODXL, PPT2, PROCR, PRRG1, PRRT1, PRTG, PSPH, PTGES, PTGFRN, PTPRF, PTPRM, PTPRU, PVR, PXMP2, RAD51, RAP1GAP, RASAL2, REEP1, RHBDF1, RHBDL1, RNF182, RNF217, ROBO1, RPRM, RRM2, RYR2, SCD, SDC1, SDC3, SDC4, SDSL, SECTM1, SEMA4C, SERINC2, SEZ6L2, SGMS2, SLC12A3, SLC16A1, SLC16A6, SLC19A2, SLC1A3, SLC22A4, SLC25A10, SLC25A27, SLC27A2, SLC29A1, SLC30A1, SLC31A1, SLC35G2, SLC39A8, SLC6A15, SLC6A8, SLC6A9, SLC7A11, SLCO3A1, SLCO4A1, SORT1, SPRED2, SRD5A3, ST3GAL4, ST7, STEAP4, STING1, STOM, STON2, SVOPL, SYT12, TDRD9, TGFA, TGFBR3, TLCD1, TLCD5, TMC5, TMEM132A, TMEM139, TMEM198, TMEM37, TMEM45A, TMEM45B, TMEM51, TMEM97, TMPRSS3, TMTC1, TNFRSF10C, TNFRSF12A, TNFRSF1A, TNFRSF21, TOP2A, TPBG, TRPM4, TSPAN15, TSPAN6, TYRO3, VANGL1, VIPR2, XK, XYLB, YIPF6, ZDHHC11, ZDHHC9, ZP3

Column: NIHMS922310-supplement-Sup_Table_3.csv--Alias
Caption: than 5 FPKM, AGS cell/B cell > 10, membrane protein, this resulted 278 genes, **Supplementary Table 3**
Genes (277): A4GALT, ABCC2, ABCC3, ABCC8, ADAM9, ADAMTS1, ADCY6, ADGRA3, ADGRG1, ADGRG6, ANKRD29, ANXA3, ARHGEF10, ASPH, ATOH8, ATP1B1, ATP8B4, ATP9A, AXL, B3GNT5, B4GALNT1, B4GALT2, BACE1, BDKRB1, BDKRB2, BIRC5, BMP2, CACNA2D3, CALD1, CAV1, CCN5, CD276, CD33, CDH24, CDKN3, CEACAM19, CELSR2, CHRNA9, CHST3, CIP2A, CLDN1, CLDN12, CLDN4, CMTM4, CNGB1, CPM, CRIM1, CSPG4, CXADR, CYP4F12, DAB2, DAB2IP, DHCR24, DHRS3, DIO2, DLG2, DMKN, DOLK, DSG2, ECE2, ELOVL6, EMP1, EMP2, EPDR1, EPGN, EPHA2, ERBB3, FADS2, FGFR1, FIBCD1, FZD2, FZD4, FZD6, GABRE, GJB5, GLP2R, GOLM1, GPR157, GPR176, GPRC5A, GPRC5C, GRAMD1B, GRAMD2A, GRHL1, GRPEL2, HACD1, HACD3, HCN3, HRH1, HSD3B7, ICAM5, ICMT, IFI27, IFITM3, IGFBP3, IGSF3, IL17RB, IL20RB, ITGA1, ITGA5, ITGAV, ITGB4, ITGB5, ITGB8, ITSN1, KCNH5, KCNK15, KIAA1549, KIF21A, KLRC2, KLRC3, KRT18, LAMB2, LAPTM4B, LDLR, LDLRAD3, LGR4, LIFR, LMTK1, LRIG3, LRP11, LRP3, LRP5, LRP6, LTBR, LY6K, MARVELD1, MARVELD2, MBTPS2, MEST, MEX3D, MGAT5B, MGLL, MGST1, MGST2, MITF, MPZL2, MRC2, MST1R, MTUS1, MUC1, MUC16, MYOF, NBL1, NCAPG, NCAPG2, NCKAP1, NDFIP2, NECTIN2, NEDD4, NEGR1, NEO1, NETO2, NLGN2, NPDC1, NPR1, NRP1, NTN4, OLR1, OPHN1, OPLAH, OSBPL5, OSMR, OTULINL, PAM, PAQR4, PAQR5, PAQR6, PCDH1, PERP, PHLDB2, PLB1, PLPP2, PLXNA2, PLXNB1, PLXNB2, PODXL, PPT2, PROCR, PRRG1, PRRT1, PRTG, PSPH, PTGES, PTGFRN, PTPRF, PTPRM, PTPRU, PVR, PXMP2, RAD51, RAP1GAP, RASAL2, REEP1, RHBDF1, RHBDL1, RNF182, RNF217, ROBO1, RPRM, RRM2, RYR2, SCD, SDC1, SDC3, SDC4, SDSL, SECTM1, SEMA4C, SERINC2, SEZ6L2, SGMS2, SLC12A3, SLC16A1, SLC16A6, SLC19A2, SLC1A3, SLC22A4, SLC25A10, SLC25A27, SLC27A2, SLC29A1, SLC30A1, SLC31A1, SLC35G2, SLC39A8, SLC6A15, SLC6A8, SLC6A9, SLC7A11, SLCO3A1, SLCO4A1, SORT1, SPRED2, SRD5A3, ST3GAL4, ST7, STEAP4, STING1, STOM, STON2, SVOPL, SYT12, TDRD9, TGFA, TGFBR3, TLCD1, TLCD5, TMC5, TMEM132A, TMEM139, TMEM198, TMEM37, TMEM45A, TMEM45B, TMEM51, TMEM97, TMPRSS3, TMTC1, TNFRSF10C, TNFRSF12A, TNFRSF1A, TNFRSF21, TOP2A, TPBG, TRPM4, TSPAN15, TSPAN6, TYRO3, VANGL1, VIPR2, XK, XYLB, YIPF6, ZDHHC11, ZDHHC9, ZP3

Column: NIHMS922310-supplement-Sup_Table_4.xls-Sheet1-Unnamed_0
Caption: expressed twofold greater in AGS cells, we identified 65 genes (Supplemenarty Fig 1 and **Supplementary Table 4**)
Genes (64): ADAM9, ADAMTS1, ADCY6, ANKRD29, ASPH, ATP1B1, B4GALNT1, CALD1, CELSR2, CIP2A, CLDN12, DOLK, ECE2, EMP2, EPHA2, FADS2, FIBCD1, GPR157, ICAM5, IFITM3, ITGA5, ITGB5, ITSN1, KRT18, LDLR, LGR4, LRP6, MARVELD1, MBTPS2, MGST1, MRC2, NCAPG2, NETO2, NPDC1, PAM, PAQR4, PAQR5, PLXNB2, PODXL, PPT2, PRRT1, PSPH, RAP1GAP, SDC4, SGMS2, SLC16A1, SLC19A2, SLC1A3, SLC35G2, SLC39A8, SLC6A9, SLCO4A1, ST3GAL4, ST7, STOM, TLCD1, TLCD5, TMEM132A, TMEM198, TNFRSF12A, TNFRSF1A, TOP2A, TPBG, ZP3
